Paper: PMC3344847
Source: Rummagene, which extracts columns of genes from supplementary tables. Genes are given as human symbols even where the study used another organism, and not in the table's order.

Column: pone.0035915.s005.xls-Sheet1-Unnamed_0
Caption: ß2, proteasome subunits, and metabolic enzymes such as lactate and malate dehydrogenases among others (**Table S1**)  Translation efficiencies of mRNA encoding some abundant proteins in NIH3T3 and Jurkat cells. The abundance of these mRNAs (A value) is also shown.(XLS)  Click here for additional data file
Genes (29): ACTB, ACTG1, ANXA1, ANXA5, CALR, CCT5, COTL1, ENO1, GSTO1, HNRNPK, HSP90B1, HSPA5, HSPA9, HSPD1, LDHB, MDH1, MSN, NPM1, P4HB, PGAM1, PGLS, PNP, PRDX1, SOD1, STMN1, TUBB2A, TUFM, YWHAG, YWHAZ
